Paper: PMC11766038
Gene lists read by software from the paper's tables and supplementary files (Rummagene). Names were converted to human gene symbols, whatever the organism studied; row order is not kept.

Column: ijms-26-00626.nxml-Table_1-Key_Target_s
Genes (21): HDAC4 NRG1 SIRT4 SIRT2 BAX VDAC1 ELAVL4 CASP7 TIMM13 PINK1 MFN2 PRKN BCL2L11 VIM BACE1 KPNA4 SNCA PARK7 LRRK2 SIRT1 MFN1
